Source: Rummagene, which extracts columns of genes from supplementary tables. Genes are given as human symbols even where the study used another organism, and not in the table's order.

Genes (72): STAB1, BRAF, ANKRD23, PLEKHO1, GOLGA6L4, GLYCTK, FADS2, KLC2, FADS1, HAPLN4, CDHR1, PACS1, UQCC5, TOP3B, NEK4, GATAD2A, SF3B2, CATSPER1, NDUFA13, SSBP2, ANK3, MRPS33, XPNPEP3, GRINA, LPAR2, LRFN4, MCHR1, PBRM1, WDR73, ALPK3, GLT8D1, TMEM178B, SPCS1, KCNS1, SEC11A, ATXN7L3, TSSK6, ZSCAN2, YJEFN3, EPM2AIP1, NT5DC2, CD47, LMAN2L, GNL3, STK4, MAU2, STARD9, LRRC57, YIF1A, ZNF592, PPM1M, NMB, ADD3, ANP32E, LSM12, TMEM258, RAB1B, ITIH4, CNNM3, HROB, SUGP1, ZCCHC2, CNIH2, RCE1, TOP6BL, TMUB2, CLCF1, CNNM4, ASB16, ITIH3, LOC124902694, XPNPEP1
Column: NIHMS1524328-supplement-2.xlsx-STable_16-Unnamed_3
Caption: GWAS meta-analysis of 32 cohorts from 14 countries in Europe, North America and Australia (**Supplementary Table 1A**)

Paper: PMC6956732
